Paper: PMC12823458
Gene lists read by software from the paper's tables and supplementary files (Rummagene). Names were converted to human gene symbols, whatever the organism studied; row order is not kept.

Column: PSP4-15-e70161.nxml-TABLE_1-APAP
Genes (12): CYP2E1, SULT1A3, UGT1A1, SULT1E1, SULT2A1, UGT2B15, CYP2C9, SULT1A1, UGT1A9, CYP3A4, CYP2C19, CYP2D6

Column: PSP4-15-e70161-s001.docx-4-Jiang_2013_33; PSP4-15-e70161-s001.docx-4-Berton_2023_43
Genes (9): CYP2C19, CYP2D6, CYP2C9, CYP1A2, UGT2B15, CYP3A4, UGT1A1, UGT1A9, CYP2E1

Column: PSP4-15-e70161-s001.docx-4-Statelova_2020_40
Genes (13): CYP1A2, CYP2C19, SULT2A1, SULT1A1, UGT1A1, UGT1A9, SULT1E1, CYP3A4, SULT1A3, CYP2C9, CYP2D6, CYP2E1, UGT2B15
